Paper: PMC11197905
Source: Rummagene, which extracts columns of genes from supplementary tables. Genes are given as human symbols even where the study used another organism, and not in the table's order.

Column: KMCO_11_2369388.nxml-Table_1-Aneuploidy
Genes (14): EIF3E BRAF MYC PTK6 SALL4 TERT RAD21 NCOR1 MET EP300 RAC1 PTPRT TP53 UBR5

Column: KMCO_11_2369388.nxml-Table_1-putative_drivers_COSMIC
Genes (9): SRC EGFR MAP2K4 DROSHA EWSR1 CUX1 DDR2 CDKN2A PREX2
